Paper: PMC5403796
Source: Rummagene, which extracts columns of genes from supplementary tables. Genes are given as human symbols even where the study used another organism, and not in the table's order.

Column: main.nxml--Unnamed_0
Caption: respectively and rs2932966 in PPARGC1A (p-interaction=0.0002), which are involved in signaling pathways (Fig. 1, **Table 3**)  Odds ratio (95% confidence interval) of prevalent diabetes per a two-fold increase in selenium concentrations by top-10 interaction p-values, and associated hazard ratio (95% confidence interval) of incident diabetesGeneSDHABCS1LPPARGC1AAGTR1TXNDR2NDUFS8ABCA1TXNRD1
Genes (7): ABCA1, AGTR1, BCS1L, NDUFS8, PPARGC1A, SDHA, TXNRD1
